Paper: PMC12006323
Source: Rummagene, which extracts columns of genes from supplementary tables. Genes are given as human symbols even where the study used another organism, and not in the table's order.

Column: 41598_2025_Article_98163.nxml-Table_2-Gene
Genes (11): BAX CAT DDC FOXO1 FOXO3 GAPDH HMOX1 KEAP1 NFE2L2 NFKB1 YWHAZ
